Paper: PMC8120285
Gene lists read by software from the paper's tables and supplementary files (Rummagene). Names were converted to human gene symbols, whatever the organism studied; row order is not kept.

Column: fcell-09-658099.nxml--Gene
Caption: with specific primers. The sequences of the primers in this study were listed in **Table 1**  Primer sequences of the neuron markers used for RT-qPCR analysisTUBB3MAP2NEFHNEFMCD90CD105GAPDH
Genes (6): GAPDH MAP2 NEFH NEFM THY1 TUBB3
